Paper: PMC7327909
Gene lists read by software from the paper's tables and supplementary files (Rummagene). Names were converted to human gene symbols, whatever the organism studied; row order is not kept.

Column: FEB4-10-1326-s004.xlsx-Table_S2-Table_S2_Differentially_Expressed_Genes_in_SN_vs_MST_S2_1_in_SN_vs_AST_S2_2_and_in_AST_vs_MST_S2_3
Caption: in age between 2 and 62 years (mean 31.3 years, median 31.5 years; Table **S1**)  Table S1. Patient Cohort with Clinical Data, Histopathological Features and Expression Weights of the Molecular Signature. Table S2. Differentially Expressed Genes in SN vs. MST (S2.1), in SN vs. AST (S2.2) and in AST vs. MST (S2.3). Table S3. Library size of the studied cases (SN, AST and MST). Table S4. Characteristics of Identified Gene Pathways. Table S5. Gene expression values of the signature genes in the Skin Cutaneous Melanoma (SKCM) dataset provided by the Cancer Genome Atlas (TCGA, [19])  Click here for additional data file
Genes (208): ACAD9, ACVR1B, ACVR2A, AFDN, AKT1, AR, ARID1A, ARID1B, ARNT2, ATM, ATRX, AXIN2, BAIAP3, BAMBI, BCL2, BCL2A1, BID, BMP2, BMPR1B, CACNA1G, CACNA1H, CACNA2D2, CACNG4, CASP10, CCNO, CD40, CDC14A, CDC14B, CDC25B, CDC6, CDC7, CDKN2A, CDKN2D, CEBPA, CNTFR, COL11A1, COL4A5, COL5A2, COL6A6, COMP, CREB3L4, CREBBP, CSF2, DDB2, DHX16, DNMT3A, DUSP4, DUSP5, DUSP6, E2F5, EFNA5, EGFR, EIF2B4, EP300, ERBB2, ERCC2, ERCC6, ETV1, FANCA, FGF10, FGF14, FGF19, FGF22, FGF3, FGF7, FGFR2, FGFR3, FLNC, FN1, FOSL1, FZD9, GATA3, GHR, GLI1, GNA11, GNAS, GPC4, H2AX, HDAC3, HDAC4, HDAC5, HES5, HHEX, HMGA1, HSP90B1, HSPB1, ID4, IDH1, IGFBP3, IL10, IL11RA, IL12RB2, IL13RA2, IL1R2, IL1RAP, IL20RA, IL20RB, IL7, IRAK3, IRS1, ITGA3, ITGA6, ITGA7, ITGB3, ITGB8, JAG2, JAK2, JUN, KITLG, KLF4, LAMA3, LAMA5, LAMB4, LEF1, LFNG, LIFR, MAD2L2, MAP2K6, MAP3K20, MAP3K8, MAPK8IP1, MAPK9, MED12, MMP3, NASP, NCOR1, NF1, NFKBIA, NGFR, NKD1, NOTCH3, NRAS, NSD1, NSD3, NTF3, NTRK1, NTRK2, NUPR1, PAK3, PBX1, PDGFC, PDGFD, PIK3CB, PIK3CD, PIK3R1, PLA1A, PLA2G10, PLA2G2A, PLA2G4C, PLA2G5, PLAT, PLAU, PLCB1, PLCB4, PLCG2, PPARG, PPARGC1A, PPP3CA, PPP3R1, PRKAA2, PROM1, PTCRA, RAC1, RAD50, RAD51, RASA4, RASGRP2, RB1, RELN, RNF43, RPS27A, RPS6KA6, RRAS2, RUNX1T1, RXRG, SF3B1, SGK2, SHC4, SIRT4, SKP2, SMAD3, SMAD9, SMARCB1, SOCS3, SOS1, SP1, SPP1, SPRY1, SPRY2, SPRY4, SYK, TBL1XR1, TCF3, TET2, TFDP1, TMUB2, TSC1, TSPAN7, UBB, VEGFA, VHL, WIF1, WNT16, WNT2B, WNT5B, WT1, ZBTB16, ZC3H14
